Paper: PMC11867950
Source: Rummagene, which extracts columns of genes from supplementary tables. Genes are given as human symbols even where the study used another organism, and not in the table's order.

Column: fimmu-16-1508023.nxml-Table_1-Receptor
Genes (9): STIM1, CSF1R, CD36, PPARA, CD33, CX3CR1, NLRP3, MSR1, TREM2
